Paper: PMC10591880
Source: Rummagene, which extracts columns of genes from supplementary tables. Genes are given as human symbols even where the study used another organism, and not in the table's order.

Column: NIHMS1933917-supplement-2.xlsx-Raw_data-Unnamed_6
Caption: stringent statistical evaluation, we identified 11 proteins that selectively associate with DUX4 (Figure 1A; **Table S1**)
Genes (615): PCNA, ATP5MK, MSH2, GTF3C5, ITGB7, LAP3, FBL, SRSF6, PAFAH1B1, SAP18, NUP133, RPL37A, ANAPC5, ACIN1, RFC3, PTBP1, IPO5, SMC1A, EIF2S1, RPL14, DUX3, MED28, NUP107, CDC16, ABCD3, KPNB1, ALDOA, SART1, SF3B1, CKAP5, RPS24, YWHAE, HTRA2, WTAP, YWHAG, HADHA, HNRNPA2B1, ABCE1, ANAPC1, HSP90AA1, GCAT, TRIM28, SF3B6, ATP5F1A, CLTC, PUF60, DDX5, ARPC2, SF3A3, ANAPC2, BUB3, RTCB, NUP188, RPS3A, PHF5A, HACD3, SLC16A1, CAD, MYG1, ILF3, MED25, NPM1, HNRNPC, AQR, RUVBL2, TCP1, RPL22, MED27, WDR5, RPL8, RPL18, MEMO1, MRPS22, RPL23A, IDI1, TAF6, CASP14, UCHL3, IKBIP, SRM, RPL32, CALML3, VCP, DSP, PRMT1, PCK2, PKM, OGT, PRKDC, MED18, DDB1, PYCR2, SF3B3, SCRIB, PRPF40A, PARP1, PSMD5, IMPDH2, KHSRP, PSMD3, CDC26, SLC25A11, SEC13, HNRNPU, RPN1, S100A9, VEZF1, ANAPC16, RPN2, NUP160, OXCT1, CPSF3, SEC23A, DDOST, ARID2, SEC61A1, RUVBL1, PSME3, CCT3, SF3A1, CPSF1, DCD, SNRNP200, SMARCB1, RPS26, FASN, RNPS1, XRCC5, MFAP1, ENO1, RPL12, COPA, PHGDH, RPL38, PRPS1, CCT6A, RPS4X, RGSL1, LGALS7, THRAP3, PA2G4, MED20, SRP14, SND1, HNRNPF, MED13L, SIL1, FTL, NEU1, RPS8, SRSF1, ALDH9A1, MCM7, HNRNPH1, DNAJB11, SERPINB12, ELAVL1, PSPC1, ENO2, NUP98, FTH1, YWHAQ, POLR2A, DLAT, ZSCAN4, THOC2, GANAB, TPI1, TMED1, NPM3, CHRM1, LGALS3BP, LAS1L, CST6, GTF2I, S100A8, CSTF3, ERP44, KARS1, RPS15, RIF1, ANXA1, SUMF2, TAF15, U2AF2, RPS18, RTRAF, NAPSA, JUP, RPL10A, AKAP8, CKAP4, SUPT16H, RPL3, MED1, TUBA1B, WDR43, CDC23, AP2B1, HNRNPAB, CP, RPL7, NT5C3B, ATIC, TPP1, RCC2, ACLY, DDX1, POLR2E, ASNS, RBM17, WDR33, PPP1CB, NOM1, CNGA4, RPL13, SNRPD3, ELOB, CSTA, ETF1, EIF3E, ANAPC10, IPO7, YY1, SHMT2, CCT4, UTP20, HNRNPDL, BCAS2, CSE1L, ACTL6A, RBM15, EIF3K, SMARCE1, RPS11, DSC1, XRCC6, TARS1, SHMT1, TRRAP, WDR18, SNRPD2, KHDRBS1, MED21, PSMA6, HNRNPA1, ARCN1, CALR, ACTB, NUDT16L1, MED31, MED14, AHCY, SLC25A5, LYZ, MED17, ATP6AP2, MED24, EIF3F, MED6, AZGP1, FARSB, EPRS1, MIF, AP2M1, AKR1B1, CRABP1, TSN, RPS16, DHX35, EEF1B2, GTF3C4, RFX7, VARS1, PPP2R1A, HNRNPH3, RBMX2, SF3B4, UBA2, ZC3H18, S100A7, HSPA9, TMED9, TIMM8A, CHTOP, SNRPF, FABP5, PIP, RPL27, EMD, MED10, PRDX3, NAPA, SNRNP40, PELP1, PRP4K, MTREX, TPT1, ADSL, ZKSCAN1, MED11, RPS13, VKORC1, ALDH3A2, PRPF8, ACO2, ALPL, CPVL, CALML5, DDX23, PRDX2, PFAS, ATP2A2, RPL24, UBTF, RPL21, MED16, ATP5F1D, SNRPE, EIF4A1, RAN, TUBA4A, NUCLEOLIN, DMAP1, DDX21, PSMC4, TPP2, OLFML3, NOP58, PSMA5, DSG1, PPAT, PSME1, RPS17, RRP12, CBX3, GALK1, ARID1A, PSMD13, TAF5, TRA2A, SLC25A1, MYBBP1A, DHX9, APRT, HNRNPM, NUP85, FBLL1, HSPA8, MED4, ALAD, UBA1, SNRPA, CNBP, GAA, PGK1, SFN, U2SURP, RPS2, TNPO1, RCL1, LRRC59, HADHB, POLR2C, VDAC2, TF, RPS20, ISY1, MAZ, SRSF7, ILF2, MTDH, RPL27A, ERH, SDHA, CHERP, DNAJA1, CAPZB, NME1, SRSF3, HECTD4, SLC1A5, PYCR1, POLDIP3, TCOF1, EFTUD2, IRS4, BCLAF1, H4C1, MED8, ACOT7, FLNA, PRPF19, GRPEL1, SYNE1, EIF3L, POLR2B, ARPC1B, EIF3A, PPP1CA, PRPF6, DDX17, FARSA, HEATR1, COPS8, POLR1A, GTF3C2, USP39, NONO, CCT7, DDX52, DHX15, EEF2, YWHAH, NOLC1, RPL30, PPIL1, PRMT5, MED22, VIM, ANAPC7, FKBP4, TKT, ACTR1A, NAT10, ATP5F1C, ORC3, MED30, NUDT21, NDUFV1, TOP1, COPZ1, RPS25, COPB1, DDX41, HPX, POLR2I, RFC2, H3-7, TMED10, GPS1, EIF4A3, HSPA4, RPL31, HSP90AB1, ITIH4, CCT5, RAD23B, KPNA3, ENY2, S100A6, PCBP1, RPSA, PRPF4, SRPRB, AMPD2, SAP30BP, RPL11, SMARCC2, RPL35, LRPPRC, POF1B, SRSF9, PRPF31, SUB1, PRDX4, LRWD1, SPOUT1, SRP9, FXR1, TARDBP, MED26, CAND1, PRDX1, CDC5L, RPS5, HNRNPR, TRA2B, USP11, ANAPC4, DERA, XAB2, RFC4, RBM25, PLBD2, SFPQ, C1QBP, LYN, HNRNPA3, CFAP20, SLC25A3, PSMA3, FUS, CDC27, HSPA5, SUPT5H, HSP90B1, RPS15A, NOP56, MED23, ADSS1, TIMM50, C1orf35, SNRPD1, GTF3C3, SEC61B, ZNF146, PSME2, HNRNPK, PSMC1, SEC31A, CCT8, TECR, RPS19, FIP1L1, CD2BP2, PRPF3, MCM2, TFIP11, RBM14, PSMC2, DARS1, SP3, LMNA, DPY30, STRAP, POLR1C, SNU13, HSPA1A, RPL7A, HNRNPUL1, RPLP2, POLR2H, NACA, EIF3I, RFC5, ELOC, IK, RPL15, ACTR1B, ACTR2, MED7, RBM39, EEF1G, SNRNP70, HNRNPD, MED9, USP7, ATP5MC2, GTF3C1, CCDC12, EML4, OTUB1, KATNAL2, MED13, AIMP1, SEC23B, SMC4, RRP1, NARS1, BLTP2, RPL23, THOC6, CCT2, RPL18A, HELLS, IDH2, FZD8, RACK1, DHCR7, SNW1, CPSF2, ZGRF1, PTCD3, RPS3, MDN1, ACTR3, HSPD1, DKC1, CTSZ, PHF6, MATR3, SMC3, DPYSL2, YWHAB, ALYREF, RPS23, ANAPC15, NLE1, PGD, SNRPB2, CCNC, ATP5F1B, EWSR1, SMU1, CPSF4, RPL5, PDIA6, RBBP7, HYOU1, XPO1, LBR, SMARCA5, SKP1, HNRNPL, POLR2G, BUD13, COPS3, SMARCC1, DDX47, YWHAZ, ROBO4, PPP4C, MED15, SF3B2

Column: NIHMS1933917-supplement-2.xlsx-Table_DUX4_interactors-Unnamed_3
Caption: stringent statistical evaluation, we identified 11 proteins that selectively associate with DUX4 (Figure 1A; **Table S1**)
Genes (12): RUVBL1, DUX4, CDC23, MATR3, SMARCC2, ANAPC7, CDC27, SLC25A5, C1QBP, PRKDC, KPNB1, ILF2
